Source: Rummagene, which extracts columns of genes from supplementary tables. Genes are given as human symbols even where the study used another organism, and not in the table's order.

Genes (15): ADCY4, ONECUT2, ID2, ADCY1, PTPRN, RHO, ONECUT3, INSM1, ID3, ID1, ADCY2, ID4, ADCY3, RP1, RP2
Column: fpsyg-13-846088.nxml--Indicators
Caption: **Table 3**  Heterotrait–MONOTRAIT RATIO (HTMT)ACAVIAIDOCRP

Paper: PMC9555210
